Paper: PMC10038100
Source: Rummagene, which extracts columns of genes from supplementary tables. Genes are given as human symbols even where the study used another organism, and not in the table's order.

Column: fnins-16-1081124.nxml--Unnamed_0
Caption: expression with verbal memory in patients and CLCN2 expression with executive function in HCs (**Table 3**)  Association between verbal memory and executive function with gene expression levelsPatientsCA13CLCN2DHODHDPP4HTR1DPDE4DPSMA5THRBHCs
Genes (8): CA13 CLCN2 DHODH DPP4 HTR1D PDE4D PSMA5 THRB
